Source: Rummagene, which extracts columns of genes from supplementary tables. Genes are given as human symbols even where the study used another organism, and not in the table's order.

Genes (7): APC KRAS ARID2 TP53 SMAD4 CTNNB1 PIK3CA
Column: curroncol-28-00293.nxml--Author_Reference

Genes (8): KRAS TP53 SMAD4 CDKN2A APC PIK3CA CTNNB1 ERBB3
Column: curroncol-28-00293.nxml--Intestinal-Type_Ampullary_Cancer_Percentage

Genes (5): SMARCA4 TP53 APC KRAS PIK3CA
Column: curroncol-28-00293.nxml--Pancreaticobiliary-Type_Ampullary_Cancer_Percentage

Paper: PMC8482111
